Paper: PMC11026605
Source: Rummagene, which extracts columns of genes from supplementary tables. Genes are given as human symbols even where the study used another organism, and not in the table's order.

Column: DataSheet_1.pdf-10-Specificity
Genes (25): B3GAT1 CCR5 CCR6 CCR7 CD14 CD19 CD2 CD24 CD27 CD28 CD38 CD4 CD8A CXCR3 CXCR5 ENTPD1 FAS IL3RA IL7R KLRC2 KLRK1 NCAM1 NCR3 PTPRC THBD
